Source: Rummagene, which extracts columns of genes from supplementary tables. Genes are given as human symbols even where the study used another organism, and not in the table's order.

Genes (933): RANBP1 IARS1 CTPS1 PDIA3 SRSF7 EIF3G NIPSNAP1 TXN GANAB TBL3 AHNAK FKBP3 RPS20 PSMD3 ACTN1 HMGA1 ADAR SMTN AKR1A1 RPS3 PRKRA RAN PKP2 TARDBP SRSF1 CGN SHMT2 MCM5 RPN1 ZNF326 AURKB RPF2 MSN RUVBL2 PRMT5 CCT2 PAICS RPL7L1 DAP3 PCBP2 P4HB AP2A1 COPB1 ELAVL1 HSD17B10 PNN ARPC1B EDC4 NPM1 LRPPRC ATP1A1 NCAPG2 VIM SVIL HIP1R TALDO1 NGDN NIP7 ATG14 PCNA ELOC PES1 SREK1IP1 RPS21 WDR12 PSMA5 SNRNP70 NASP PPP2R1A ADK XRCC6 DBN1 ATAD2 YTHDF1 DYNLL1 NCAPD2 AHCYL1 TMED10 SUMO1 RPS19 SRSF6 IGF2BP2 NUP155 RBBP4 RPL10A NKRF GART PSME3 RPS24 MYO6 ACAT1 GPC1 UAP1 NOP10 RP9 TCP1 EPN2 MRPS16 SPTBN1 DHX30 HAPLN1 NEXN GAPDH ERLIN1 GRN RNPS1 GLS EFTUD2 H1-0 RRP12 MYO1C ALDH2 EHD1 SNW1 DDX17 AIMP2 FLNB PIK3C2A SSB ATP2A2 JUP TARS1 CEP55 RCC1 SF3B3 MKI67 SMARCA1 RACK1 BUB3 STAU2 ARF6 AK4 FKBP4 CHTOP SPARC GLO1 SMC2 PARP1 RPS27 NACA EIF3L UBA1 RPS15 SDC2 RCN1 MAPRE1 H3-7 SND1 TGM2 HNRNPD CCT6A NIFK SMARCA5 DDX18 NARS1 EIF4H RPS13 CAPRIN1 MTHFD1L PLEC ARPC5 TSN TAGLN TFRC SAP18 ABHD14B CCT8 CNN1 COTL1 CKAP5 RPL26L1 EBNA1BP2 HSPA4 NCAPH2 AIMP1 PLK1 EFHD2 TACC3 PRDX5 RPA1 EPN1 ANXA5 ATP5PB PRDX6 TPR HNRNPH3 NCAM1 C1QBP EDIL3 UBA6 SRSF3 RUNX1 WDR77 PIK3C3 DARS1 GNG12 PSMD2 EIF6 ZNF609 NUDC RPL5 DNTTIP2 CLIC4 DDX27 RPL15 IQGAP3 HNRNPA2B1 ILK HSPB1 HDLBP SNAP23 SNRPD2 TMOD3 SRP14 STIP1 CKAP2 NUDT1 DHX9 NOL10 ABCD3 NOC2L GPI PUF60 CCT7 GTPBP4 TRIM21 PIK3R4 KIF2C AP1G1 MTHFD1 TMSB4X CANX PHGDH RPS25 NES FAF2 NOP58 AP2M1 KIFC1 ATIC PELO PRR11 FAU DDB1 RPS14 HEATR1 IDH1 ZCCHC17 ACTR3 RPS28 STX8 ENO1 RAD23B HADHA SLC25A6 HSPH1 MATR3 HP1BP3 GCN1 TUBA1A TOP1 RANGAP1 UTP15 CNN2 FUS MAGEC1 MAP4 EEF2 LGALS1 PSMD13 EIF4A3 CTSB ARPC2 UQCRQ KIF22 SLIRP PRKCSH DDX21 AHCY RPL19 IPO5 PPP2R5E ANP32A RPL35 HSPA1A RPS3A RSF1 RPL18A HNRNPDL TNPO1 STOML2 RPL4 CKAP4 RPL13 PBK TRIP13 ALDH18A1 PWP2 AAK1 SNU13 PLS1 XRCC5 SHCBP1 G3BP1 ARF4 PABPC4 PDCD11 RPL30 TSFM ARPC3 CAPZB SSBP1 IDH3A PICALM IMPDH2 TRA2A IMP3 SLC25A5 PSMD6 RPL22 CEBPZ ZNF638 SBDS HNRNPM RBMX RPL11 IMP4 CAP1 CTDSPL2 MFGE8 MIF TRAP1 H1-1 CCT4 TUBA1B TAF15 TUBB8 COL8A1 TCOF1 DDOST KPNB1 NSUN2 ASNS MAK16 RPS23 RAB5C EPB41L2 PPP2R5D RPL38 STRAP CALU DDX47 YME1L1 CTTN RPS16 P4HA1 DPM1 EIF2S1 ARPC1A PSMD7 TRIM28 SUB1 DDX39B HSP90AB1 MTREX RPS5 RPL24 HMGCS1 PSMC3 NUMA1 IQGAP1 NAT10 RPS15A MRPS25 RBM39 VDAC1 S100A10 RPL35A GNAI3 MCM3 MAGED2 RTRAF HSP90AA1 PARK7 LBR TOP2A CSTF1 VTI1B INCENP LYRM4 CLTC AHSA1 CALB2 PPIA UTP6 CDCA2 RPL7A NNMT SEC31A ETFA SRPRB LMAN1 BMS1 NUP62 TPX2 PLOD1 DDX41 EIF4A1 CALR EIF3E RPL36 EIF3B H1-10 CGNL1 DSTN TIPRL HADHB RPS27L PWP1 BIRC5 MPRIP TOMM40 ACO2 HNRNPU LACTB BLVRB HDGF TLN1 MAP7D1 PPP2R2A KPRP PRKDC SUCLG2 OCIAD2 RPL31 RPS29 KIF18A ACO1 MACROH2A2 FSCN1 CCT3 NOP56 RPL10 SLTM NFS1 FH UMPS TUBA4A HSPE1 RRAS RRP9 LMNA CKAP2L ARHGAP11A LUC7L2 PRMT1 PGAM1 ACADVL CS YBX3 BOP1 RPS7 DKC1 RAE1 ALDH9A1 RPL37A SNRNP200 COX4I1 YWHAG FBL DCD HNRNPAB HSPA9 DCAF13 KIAA1210 GNAI2 BECN1 SLC25A3 ABCF1 DHRS2 G6PD YARS1 FXR1 RPS17 CLTA DNAJA2 SNRPD1 CBX5 NOL6 KRT18 SPTAN1 MDH1 FADS2 TUBB4B LASP1 VCP RPS18 RPL3 RALY ITGB1 MYH9 MAP1B BMP2K RPL9 CDC42 CTNNA1 RAB7A HNRNPC BYSL RCC2 RPL12 SON LAMC2 SPATS2L CLIC1 RPS9 FEN1 CRYAB RARS1 YWHAZ PPIB EIF3A DDX39A ACTN4 MACROH2A1 PUM3 PAK2 KNL1 MYBBP1A SRSF9 PHIP NRBF2 RPL21 SLC3A2 FLOT1 GDI2 GFPT1 PLEKHG3 AP1B1 TMEM263 CAD DYNLL2 HEXD ACTR2 LMNB1 GAK RAB1A MYH10 HSPA8 UTP18 FABP5 ZNF281 GNL3 PML NONO PSMD1 ESYT1 ZNF512 DSG1 SEC22B CAPN2 MSH6 PSMD11 RUVBL1 EIF3M RPS6 RBM8A H4C1 NUP133 ELOB SAR1A AFTPH HMGB2 KPNA2 SEC13 EMD THY1 HNRNPL VCL RPL32 CUL4A IPO7 NUCLEOLIN FLNA DPYSL2 ZNF106 EPRS1 CAPZA1 SLC25A1 PFKP EZR CNDP2 AP1S2 RPL14 HNRNPF TPM1 LDHB CCDC86 MCM4 RAB18 RPL8 RPS2 LDHA MISP DNAJA1 LRRC59 FDXR GSTP1 AP1M1 ARHGDIA COPA FDPS RPL23A USP14 XRN2 BCLAF1 TRAF2 PPP1R18 IGF2R SUPT16H TNK2 CLINT1 PRPF6 CENPB KEAP1 PYCR1 HNRNPR ANXA1 STAMBP KHDRBS1 ACAD11 HNRNPH1 ANLN RPL23 YWHAQ FLOT2 RRM1 ISCU CYB5R3 SSR4 GPC4 CLU EEF1G EIF5B PPP1R9B TRIM27 ZNF24 RAB1B CCT5 ASPM MYO1D CTNND1 PSMD8 APEX1 PSMC2 TECR SLX9 AGPS DDX10 SOD1 MAT2A VAMP4 ACTG1 CLTB KIF20B HIP1 KIF4A VASP HSPA5 ARPC5L RPL34 SUV39H1 ACLY SMC4 PDHB STX12 PSMC5 DDX6 CORO1C TFAM ALDH1B1 PTGES3 IL18 ANP32E NCAPG SQSTM1 KLHL12 TUBA1C MAGOHB CLTCL1 GSN H2AC21 BAZ1B PDHA1 KRR1 GTSE1 CNN3 DNM1L DBI APOBEC3B SF3B1 RPL7 KRT2 RPLP1 H3C1 SFXN3 ACTA1 PHB2 MCM6 ALDOA ERP29 HNRNPUL1 FLNC SFPQ MCM2 RACGAP1 UPF1 COMT SLC25A13 IKBIP FN1 USP7 CSE1L HNRNPA3 UTP14A AP2S1 RPL27A XPO1 NOP2 CSTF3 U2AF2 ATP5F1B GLYR1 ACOT7 NUF2 AURKA PSMC6 MCM7 SFN PRPF8 EEF1D MTHFD2 TJP1 NEU1 NSF VARS1 CD44 MVP MDH2 HINT1 MRTO4 NAP1L1 PGRMC1 RAB14 TRAF1 PGK1 TUBB C10orf88 FTSJ3 NDUFAB1 GNB1 KIF11 RPL18 NUP93 PSMC1 BANF1 TAGLN2 ECHS1 RPLP2 TUBB3 SCRN1 RPS12 CAPZA2 ATP5F1C LAMP1 EIF3I ALYREF HMGN2 RPL17 HK1 DDX1 DDX56 CD59 EMG1 PRPF19 HSPD1 THRAP3 AP1S1 RPL27 MSH2 YBX1 BZW1 RBM28 RTCB STAT1 CSDE1 PRDX3 MYO1B NOP16 KIF20A ATL3 RCL1 PSMD12 SIPA1L1 RPA2 MPHOSPH10 SSRP1 HSP90B1 CALD1 CBX3 TUBB6 PPA1 AARS1 PTBP1 NCAPH DYNC1H1 DHX15 VDAC2 PCBP1 EEF1A2 TPT1 SERPINH1 S100A11 MRPL47 PFN1 CIRSR PHB1 NOL11 WDR3 RFC4 RRBP1 NAPA RDH11 PDIA6 RPL6 HMGN3 BAG2 SERBP1 DDX5 YWHAE HNRNPK RCN2 RBM14 ATP6V1A PKM FUBP1 FASN COLGALT1 OAT YWHAH PLS3 WDR43 TRA2B CAVIN1 CCAR2 ATP5F1A HNRNPH2 SYNCRIP RPS8 CHMP4B EIF3F FDFT1 PGAM5 VAPA ERH ANXA6 SHTN1 ILF3 EIF4G1 WDR36 RPL29 RAB32 MRPL4 EIF4G2 IMMT CORO2B WDR1 EEF1B2 MAGEB2 PRDX1 PCMT1 GLB1 KARS1 EIF3D SEC16A PSMA7 RSL1D1 PAFAH1B3 SGO2 CHORDC1 UTP11 STAU1 CTSA TPI1 CBX1 MAGEA4 POLDIP3 ITGA3 BRIX1 HNRNPA0 PSME1 RPL28 RPS11 PRKAR2A TUFM MLLT11 XIRP1 AP2B1 PALLD RAB10 RFC2 CFL1 IPO4 PGD TPM4 EWSR1 PSMC4 TXNDC5 SRSF2 NME1 GET3 UGDH RPS4X NDC80 NOL9 ACSL3 YWHAB ILF2 CCNB1 KIF23 AATF PA2G4 CDCA8
Column: JCB_201907083_TableS3.xlsx-GTSE1-IPs-Unnamed_1
Caption: members of the CHC/TACC3 complex (Fig. 4, B and C; Fig. S4 A; and **Table S3**)  shows mass spectrometry data for the IP of the GTSE1-GFP and GTSE15xLID-GFP transgenes in mitotic lysates (related to Fig. 3)  Click here for additional data file

Paper: PMC7041688
